Paper: PMC2874769
Source: Rummagene, which extracts columns of genes from supplementary tables. Genes are given as human symbols even where the study used another organism, and not in the table's order.

Column: 1465-9921-11-41.nxml--Serum_Protein
Caption: Table **8**  Correlation between sputum biomarker concentration and total sputum protein concentrationEotaxin2HGFIP-10KGFMMP-13TNF-RIGROαTIMP2TNF-RIIα2 macroglobulinENA-78IL-13IL-15IL-18IL-1βIL-1RAIL-6IL-8MCP-1MMP-2TIMP-1VEGF
Genes (14): TNFRSF1A, CRP, IL18, TNFRSF1B, MMP13, HGF, CCL2, FGF7, CXCL10, CXCL5, VEGFA, TIMP1, IL13, IL6

Column: 1465-9921-11-41.nxml--Sputum_Protein
Genes (16): IL13, IL15, TIMP1, TIMP2, CXCL5, CXCL10, TNFRSF1A, IL18, TNFRSF1B, VEGFA, MMP13, IL6, MMP2, HGF, FGF7, CCL2
